Paper: PMC7197183
Gene lists read by software from the paper's tables and supplementary files (Rummagene). Names were converted to human gene symbols, whatever the organism studied; row order is not kept.

Column: 40478_2020_Article_940.nxml--Nearest_Gene
Caption: regions between the orbitofacial (n = 20) and non-orbitofacial (n = 4) neurofibromas (FWER ≤0.**1**)  Differentially methylated genes in orbitofacial vs. non-orbitofacial neurofibromasHOXC8HOXC4HOXA6HOXD4HOXC6LTF
Genes (6): HOXA6 HOXC4 HOXC6 HOXC8 HOXD4 LTF
